Paper: PMC12394460
Gene lists read by software from the paper's tables and supplementary files (Rummagene). Names were converted to human gene symbols, whatever the organism studied; row order is not kept.

Column: DataSheet1.pdf-0-Unnamed_0
Genes (25): ARF4 ATXN10 AGPS ARPC5L CAD ATF7 BMP7 BMI1 ABCC4 ANP32B ACYP2 BCL11A AIMP2 AKAP1 APBB2 ACP1 ABCB9 BUB3 ATF4 ARID3A ARSB C1QBP APEX1 ACOT7 ARID1A

Column: DataSheet1.pdf-0-Unnamed_1
Genes (28): ETFA EIF3B FASN ETS2 FBL DDIT4 DDX1 DGKD EIF4A1 DPYSL2 ETF1 DDX18 DHX15 FAH EML2 CYBA EIF2S1 EPS15L1 CUX1 DNAJB6 DDX10 FADS2 EPB41 EIF3J EHMT1 EIF5 ENO1 EIF4H

Column: DataSheet1.pdf-0-Unnamed_2
Genes (28): SGMS1 SMAD6 RPL6 SF3A1 RPL19 SIGMAR1 RRP9 RPS3 SET SLC9A1 SLC6A6 RPTOR RPS2 SEC14L1 RPL5 RPS20 RPS6KA5 RUVBL2 RPS19 SLC3A2 SLC19A1 SCARB1 SLC25A3 RPL32 RPS5 SLC39A11 RPLP0 RPS6

Column: DataSheet1.pdf-0-Unnamed_3
Genes (26): U2AF1 TRAF2 VAV2 VOPP1 TP73 TRA2B UNG UBE2D3 VDAC1 TYMS TTC7A UBE2E1 UBE2C YWHAE UBXN8 XPO1 USP1 TRIP13 XRCC6 TRAP1 TPP2 TXNL4A YBX1 C9 UXT UBA52

Column: DataSheet1.pdf-1-Unnamed_0; DataSheet1.pdf-3-Unnamed_0
Genes (21): HERPUD1 GNL3 HNRNPU HNRNPF HNRNPD HDGF FPGS FOXP1 FKBP5 HNRNPL FOXK1 HNRNPA3 HDAC2 FKBP2 GALNT2 HMGN2 HNRNPR GSPT1 HNRNPA1 FOXN3 FNDC3B

Column: DataSheet1.pdf-1-Unnamed_1; DataSheet1.pdf-3-Unnamed_1
Genes (21): MYCBP2 MTHFD1L NME1 MFNG NCBP1 MEN1 MTSS1 MNT NCOR2 MRPS18B MAPK1 MRPL23 NCBP2 MCM3 MCM4 MYH9 NAP1L1 NHP2 NAT10 MSH2 METTL1

Column: DataSheet1.pdf-1-Unnamed_2; DataSheet1.pdf-3-Unnamed_2
Genes (22): PTGES3 PWP1 PSMD3 PSME3 RBM15B PRCC PSMD7 PSMC4 RBM39 RPL13 PSMD14 RANBP3 PYCR1 RAI1 PRDX3 PRKCE RFX3 PSMG1 PRDM15 RALGDS PTMA RPL18

Column: DataSheet1.pdf-1-Unnamed_3; DataSheet1.pdf-3-Unnamed_3
Genes (20): SNRPB2 TFAP4 TMED10 SYK SNRPD3 TBL1XR1 SSB TBCD SRPK1 SYNCRIP SNRPA SNRPD1 TLE3 TFEB TFAM STAT3 SOX12 SND1 TKT SRM

Column: DataSheet1.pdf-1-Unnamed_4; DataSheet1.pdf-3-Unnamed_4
Genes (5): ZFAT ZFP36 ZMIZ1 ZNF274 ZBTB7B
